Paper: PMC10805326
Source: Rummagene, which extracts columns of genes from supplementary tables. Genes are given as human symbols even where the study used another organism, and not in the table's order.

Column: fonc-13-1299355.nxml-Table_1-Gene
Genes (19): ARID5B, BAK1, BCL11A, BMI1, CDKN2A, CDKN2B, CEBPE, ELK3, ERG, GATA3, IGF2BP1, IKZF1, IKZF3, JMJD1C, LHPP, PIP4K2A, TET1, TLE1, USP7
